Gene lists read by software from the paper's tables and supplementary files (Rummagene). Names were converted to human gene symbols, whatever the organism studied; row order is not kept.

Genes (6): IRS2 PTPRT DOT1L TET2 LRP1B MDC1
Column: CAM4-12-18633-s001.docx-6-ICI_treated_patients
Caption: chemotherapy mainly consisted of fluoropyrimidine plus platinum; the detailed regimens are described in Table **S1**  Appendix S1  Click here for additional data file

Paper: PMC10557860
